Paper: PMC13605876
Source: Rummagene, which extracts columns of genes from supplementary tables. Genes are given as human symbols even where the study used another organism, and not in the table's order.

Column: v1.xml-Table_1-Target_Gene
Genes (15): G6PC3 MLXIPL ISG15 HK1 PTGES PTGS2 HOXA10 RSAD2 ENO1 GYS1 PTGS1 CXCL10 AKR1C3 PCK2 HOXA11
